Paper: PMC10862809
Gene lists read by software from the paper's tables and supplementary files (Rummagene). Names were converted to human gene symbols, whatever the organism studied; row order is not kept.

Column: media-3.xlsx-3_FG_Enriched_log2_2_3-Gene_Name_or_Symbol
Genes (43): AK2, ALDOB, ALYREF, APEX1, BRIP1, CCL4, CEP135, CEP72, CETN1, CETN2, CHAF1A, DLC1, EIF5A, FEN1, GAPDH, GK, HMGB1, HMGB4, HPRT1, MAPK1, MCM2, MCM5, MCM6, MCM7, MED22, MYCBP, NEK3, ORC2, PABPN1, PGM1, PPP3R1, PRL, REEP5, RFC1, RFC3, RFC4, RFC5, RSPH9, SNRPG, TCP1, TEP1, TP53RK, UMPS

Column: media-4.xlsx-Data_Processing-Protein_Name
Genes (703): ABCB4, ABCB5, ABCB7, ABCE1, ABCG2, ADA, ADA2, ADSL, ADSS2, AGBL2, AGXT, AHSA1, AIFM1, AK1, AK2, ALDOB, ALYREF, AMT, ANXA2, AP1M1, APEH, APEX1, APP, AQP2, AQR, ARF1, ARFGAP1, ARFGAP2, ARV1, ATG3, ATG7, ATP23, ATRX, ATXN3, AURKA, AURKB, AURKC, BCKDHA, BCKDHB, BDP1, BET1, BNIP1, BOP1, BRIP1, BTF3, BUD13, BUD31, CAMLG, CARM1, CCDC124, CCL19, CCL4, CCT2, CCT3, CCT4, CCT5, CCT6A, CCT7, CCT8, CDC20, CDC27, CDC40, CDC50A, CDC5L, CDC6, CDIPT, CDSN, CELF1, CELF2, CEP120, CEP135, CEP72, CETN1, CETN2, CETN3, CFAP251, CFAP52, CFAP57, CHAF1A, CHAF1B, CHD1, CHMP2A, CIAO1, CIAPIN1, CLC, CLK1, CLK3, CLP1, CNOT1, CNOT2, CNOT4, CNOT9, COASY, COG2, COG3, COG4, COQ3, COQ4, COQ5, COX11, COX15, COX17, COX5B, COX6A1, COX6B1, COXFA4, CPO, CPSF3, CS, CSE1L, CTDSP1, CTPS1, CTU1, CTU2, CUL1, CWC15, CWC22, CYP19A1, CYP24A1, CYP26A1, DAB2, DBR1, DBT, DCP2, DDI1, DDX1, DDX17, DDX19B, DDX23, DDX39B, DDX41, DDX42, DDX51, DDX52, DDX60, DGAT1, DHODH, DHX15, DHX36, DHX38, DHX8, DHX9, DIS3, DKC1, DLC1, DMC1, DNA2, DNAAF10, DNAJC19, DNAJC5, DNLZ, DNM2, DNMT1, DPH2, DPH5, DPH6, DPH7, DPM1, DPYSL3, DUSP1, DUSP12, EBNA1BP2, EDF1, EEFSEC, EFTUD2, EGLN1, EGLN2, EIF3A, EIF3B, EIF3C, EIF3D, EIF3E, EIF3F, EIF3G, EIF3H, EIF3I, EIF3K, EIF3L, EIF3M, EIF4A3, EIF4G1, EIF5, EIF5A, ELP3, EMC1, EMC2, EMC3, EMC4, EMC6, EMC7, EMC8, EMG1, ERCC2, ERCC3, ERH, EXOSC1, EXOSC10, EXOSC3, EXOSC4, EXOSC6, EXOSC7, EXOSC9, EYA1, FBN1, FCF1, FEN1, FH, FLNA, FLVCR2, GAK, GAPDH, GAR1, GARS1, GBP2, GCG, GCH1, GCN1, GET3, GET4, GFM2, GK, GLO1, GLRX, GLS, GLTP, GLUD1, GMDS, GMPS, GNPNAT1, GOT1, GP2, GPAA1, GRN, GRWD1, GTF2H3, GTF2H4, GTPBP4, H2BC21, HACD1, HAS1, HAT1, HCCS, HDAC1, HDAC2, HINT1, HM13, HMGB1, HMGB2, HMGB3, HMGB4, HPRT1, HPSE2, HSP90B1, HSPA1A, HSPD1, HSPE1, IMP4, ISCA1, ISCU, ISY1, ISYNA1, KAT2A, KDELR1, KDM1A, KDM1B, KIF11, KIN, KMT5A, KRI1, KRIT1, KRR1, KRT1, LCMT2, LRR1, LSG1, LSM1, LSM2, LSM3, LSM4, LSM7, LYRM4, MAGEH1, MAK16, MAPK1, MBD5, MBOAT2, MCM2, MCM3, MCM4, MCM5, MCM6, MCM7, MCM8, MCMBP, MDH2, MDM2, MED10, MED11, MED14, MED17, MED18, MED20, MED4, MED6, MED7, METAP2, METTL3, MIF, MMGT1, MOCS3, MORC1, MORN1, MPC2, MPHOSPH10, MPV17, MRE11, MRPL23, MSH6, MZT1, NAB2, NAPRT, NCAPD3, NCAPG2, NCAPH, NCBP2, NCR1, NDC80, NEDD8, NEK1, NEK2, NEK3, NEK4, NEMF, NFS1, NFU1, NIP7, NMD3, NMNAT1, NMT1, NOL10, NOP10, NOP2, NOP56, NOP58, NPLOC4, NSF, NSUN2, NSUN3, NTF4, NUBP1, NUF2, NUP205, NUTF2, OAT, OLA1, OMD, ORC1, ORC2, ORC4, ORC5, OSBPL2, OSGEP, OXA1L, PABPC1, PABPC3, PABPN1, PAIP1, PANK1, PANK2, PARK7, PARN, PCK2, PDK1, PDX1, PDXK, PEBP1, PELO, PEPC, PES1, PEX19, PGM1, PGM2, PHB1, PHB2, PI4KB, PIGA, PIGK, PIGL, PIGM, PIGO, PIGQ, PIKFYVE, PLAA, PLRG1, PLVAP, PNKP, PNO1, PNP, POFUT2, POLR1C, POLR2A, POLR2B, POLR2C, POLR2E, POLR2F, POLR2G, POLR2H, POLR2I, POLR2J, POLR3B, POP1, POR, PPA1, PPCS, PPEF1, PPOX, PPP3R1, PPP4C, PREB, PRKG1, PRL, PRMT1, PRMT5, PROK2, PRPF19, PRPF3, PRPF31, PRPF4, PRPF6, PRPF8, PSD, PSMC2, PSMC4, PSMC5, PSMD14, PSMD3, PTBP1, PTGES3, PTH2, PTPA, PTS, PWP1, PWP2, RAB18, RAB2A, RAB6A, RACK1, RAD50, RAD51, RANBP1, RBM22, RBM25, RBM34, RBX1, RCL1, REEP5, RER1, RFC1, RFC2, RFC3, RFC4, RFC5, RIOK2, RNF5, ROM1, ROMO1, RPA1, RPA2, RPA3, RPF1, RPL21, RPL23, RPL27, RPL3, RPL31, RPL32, RPL34, RPL35, RPL36, RPL37, RPL38, RPL4, RPL6, RPN1, RPN2, RPS10, RPS11, RPS12, RPS15, RPS18, RPS19, RPS2, RPS21, RPS24, RPS26, RPS27, RPS3A, RPS4X, RPS9, RRM1, RRP9, RRS1, RSPH9, RTCB, RTN1, SACM1L, SAMM50, SAP18, SART1, SASS6, SCD, SCFD1, SCO1, SDHA, SDHB, SDHD, SEC13, SEC24A, SEC24B, SEC61A1, SEC61B, SEC63, SENP1, SENP2, SEPSECS, SETD7, SF1, SF3A1, SF3A2, SF3A3, SF3B1, SF3B2, SF3B3, SF3B4, SF3B6, SGMS1, SGMS2, SHOC2, SHPRH, SKA1, SKA2, SKA3, SKP1, SLC17A1, SLC25A26, SLC35A2, SLC5A7, SLU7, SMARCA1, SMC1A, SMC2, SMC3, SMC4, SMC5, SMC6, SMPD2, SNRNP200, SNRNP40, SNRPA, SNRPB2, SNRPC, SNRPD1, SNRPD2, SNRPD3, SNRPE, SNRPF, SNRPG, SNU13, SOD2, SOFU1, SPC24, SPC25, SRCAP, SRP14, SRP19, SRP54, SRP68, SRP72, SRP9, SRPK1, SRPK2, SRPRB, SRSF12, SRSF4, SSB, STAT2, STK3, STX16, STX6, SUB1, SUPT4H1, SUPT5H, SUPT6H, SYVN1, TAF7, TAMALIN, TARS1, TBL3, TCF25, TCP1, TEP1, TGFBR2, TGFBRAP1, THOC2, TIMM10, TIMM17A, TIMM23, TIMM44, TIMM50, TIMM8A, TIMM9, TKT, TMCO1, TMEM147, TMEM171, TMEM43, TOMM22, TOMM40, TOMM7, TOP2A, TOP3A, TP53RK, TPRKB, TPT1, TRA2B, TRAF3IP2, TRAPPC1, TRAPPC2, TRAPPC3, TRAPPC4, TRAPPC8, TRMT1, TRMT112, TRMT61A, TSN, TSR1, U2AF1, U2AF2, U2SURP, UBA2, UBE2I, UBE2N, UBE4B, UBP1, UCHL3, UFD1, UMPS, UNG, UPF1, UPF2, UPF3B, UQCR10, UQCRB, UQCRC1, UQCRC2, UQCRH, UQCRQ, URM1, UROD, USE1, USP13, USP14, USP39, UTP15, UTP4, UTP6, VIT, VMP1, VPS11, VPS16, VPS18, VPS26A, VPS29, VPS35, VPS45, VPS4A, VPS51, VPS52, VPS53, VWA1, WBP1, WBP11, WDR12, WDR26, WDR3, WDR36, WDR46, WDR70, WDR82, WIPI1, WNK3, WRN, WTAP, XAB2, YIF1A, YRDC, ZDHHC2, ZDHHC3, ZDHHC5, ZDHHC7, ZDHHC9, ZNF335, ZNG1A

Column: media-4.xlsx-ERFC_p-values-Protein_Name
Genes (546): ABCB4, ABCB5, ABCE1, ABCG2, ADA, ADA2, ADSL, ADSS2, AGXT, AHSA1, AIFM1, AK1, AK2, ALDOB, ALYREF, AMT, AP1M1, APEH, APEX1, APP, AQR, ARF1, ARFGAP1, ARFGAP2, ATXN3, AURKA, AURKB, BCKDHA, BCKDHB, BDP1, BNIP1, BOP1, BRIP1, BTF3, BUD13, CAMLG, CARM1, CCDC124, CCL19, CCL4, CCT2, CCT3, CCT4, CCT5, CCT6A, CCT7, CCT8, CDC40, CDC5L, CDC6, CDIPT, CELF1, CELF2, CEP120, CEP135, CETN1, CETN2, CETN3, CFAP251, CFAP52, CFAP57, CHAF1A, CHAF1B, CHD1, CIAO1, CIAPIN1, CLC, CLK3, CNOT1, CNOT2, CNOT9, COASY, COG2, COG4, COQ5, COX15, COX17, COX5B, COX6A1, COX6B1, COXFA4, CPSF3, CS, CSE1L, CTDSP1, CTPS1, CTU2, CUL1, CWC15, CWC22, CYP19A1, CYP24A1, DAB2, DBR1, DBT, DCP2, DDI1, DDX1, DDX17, DDX19B, DDX23, DDX39B, DDX41, DDX42, DDX51, DDX60, DGAT1, DHODH, DHX15, DHX36, DHX38, DHX8, DHX9, DIS3, DKC1, DLC1, DNLZ, DNM2, DPH2, DPH5, DPH6, DPH7, DUSP12, EBNA1BP2, EDF1, EFTUD2, EGLN1, EGLN2, EIF3A, EIF3B, EIF3C, EIF3D, EIF3E, EIF3F, EIF3G, EIF3H, EIF3I, EIF3K, EIF3L, EIF3M, EIF4A3, EIF4G1, EIF5, EIF5A, ELP3, EMC1, EMC2, EMC3, EMC4, EMC6, EMC7, EMC8, ERCC3, ERH, EXOSC10, EXOSC3, EXOSC4, EXOSC7, EXOSC9, EYA1, FEN1, FH, FLNA, FLVCR2, GAK, GAPDH, GAR1, GARS1, GBP2, GCG, GCH1, GCN1, GET3, GET4, GFM2, GK, GLO1, GLRX, GLS, GLUD1, GMPS, GOT1, GP2, GRN, GRWD1, GTF2H3, GTF2H4, GTPBP4, H2BC21, HACD1, HAT1, HDAC1, HDAC2, HINT1, HM13, HMGB1, HMGB2, HMGB3, HMGB4, HPRT1, HSP90B1, HSPA1A, HSPD1, HSPE1, ISCU, ISY1, ISYNA1, KAT2A, KDELR1, KIF11, LCMT2, LRR1, LSG1, LSM2, LSM3, LSM4, LSM7, MAPK1, MBOAT2, MCM2, MCM3, MCM4, MCM5, MCM6, MCM7, MCMBP, MDH2, MDM2, MED11, MED14, METAP2, METTL3, MIF, MMGT1, MORC1, MORN1, MSH6, NAB2, NAPRT, NCAPD3, NCAPG2, NCAPH, NCBP2, NCR1, NDC80, NEDD8, NEK1, NEMF, NFS1, NIP7, NMD3, NMNAT1, NMT1, NOL10, NOP2, NOP56, NOP58, NPLOC4, NSF, NSUN3, NTF4, NUBP1, NUF2, NUP205, NUTF2, OAT, OLA1, ORC1, ORC2, ORC4, ORC5, PABPC1, PABPC3, PABPN1, PAIP1, PARK7, PCK2, PDK1, PDX1, PDXK, PELO, PEPC, PES1, PEX19, PGM1, PGM2, PHB1, PHB2, PI4KB, PIGK, PIGO, PIKFYVE, PLAA, PLRG1, PLVAP, PNKP, PNP, POLR1C, POLR2A, POLR2B, POLR2C, POLR2E, POLR2F, POLR2G, POLR2H, POLR2I, POLR2J, POLR3B, PPA1, PPEF1, PPOX, PPP3R1, PREB, PRKG1, PRL, PRMT1, PRMT5, PRPF19, PRPF3, PRPF31, PRPF4, PRPF6, PRPF8, PSD, PSMC2, PSMC4, PSMC5, PSMD14, PSMD3, PTBP1, PTGES3, PTH2, PTPA, PTS, PWP2, RAB18, RAB2A, RAB6A, RACK1, RAD51, RANBP1, RBM22, RBM25, RBX1, REEP5, RER1, RFC1, RFC2, RFC3, RFC4, RFC5, RNF5, ROM1, ROMO1, RPA1, RPA2, RPA3, RPL21, RPL23, RPL27, RPL3, RPL31, RPL32, RPL34, RPL35, RPL36, RPL37, RPL38, RPL4, RPL6, RPN1, RPN2, RPS10, RPS11, RPS12, RPS15, RPS18, RPS19, RPS2, RPS21, RPS24, RPS26, RPS27, RPS3A, RPS4X, RPS9, RRM1, RRP9, RSPH9, RTCB, RTN1, SACM1L, SAMM50, SAP18, SART1, SASS6, SCFD1, SCO1, SDHA, SDHB, SDHD, SEC13, SEC24A, SEC24B, SEC61A1, SEC61B, SEC63, SENP1, SENP2, SEPSECS, SETD7, SF1, SF3A1, SF3A2, SF3A3, SF3B1, SF3B2, SF3B3, SF3B4, SF3B6, SHOC2, SHPRH, SKP1, SLC17A1, SLC35A2, SMARCA1, SMC1A, SMC2, SMC3, SMC4, SNRNP200, SNRNP40, SNRPA, SNRPC, SNRPD1, SNRPD2, SNRPD3, SNRPE, SNRPF, SNRPG, SNU13, SOD2, SPC24, SPC25, SRCAP, SRP14, SRP19, SRP54, SRP68, SRP72, SRP9, SRPK1, SRPRB, SRSF12, SRSF4, STK3, STX16, STX6, SUB1, SUPT4H1, SUPT5H, SUPT6H, SYVN1, TAF7, TARS1, TBL3, TCF25, TCP1, TEP1, TGFBR2, TGFBRAP1, THOC2, TIMM17A, TIMM23, TIMM8A, TIMM9, TKT, TMCO1, TMEM147, TMEM171, TOMM22, TOMM40, TOP2A, TPT1, TRA2B, TRAF3IP2, TRAPPC3, TRAPPC4, TRAPPC8, TRMT1, TRMT112, TSN, TSR1, U2AF1, U2AF2, U2SURP, UBA2, UBE2I, UBE2N, UBE4B, UBP1, UCHL3, UFD1, UMPS, UPF1, UPF2, UPF3B, UQCR10, UQCRB, UQCRC1, UQCRC2, UQCRH, UQCRQ, URM1, UROD, USE1, USP13, USP14, USP39, UTP15, UTP4, VIT, VMP1, VPS16, VPS18, VPS26A, VPS29, VPS35, VPS45, VPS52, VPS53, WDR12, WDR26, WDR3, WDR36, WDR70, WIPI1, WNK3, WRN, WTAP, XAB2, YIF1A, YRDC, ZDHHC7, ZNF335, ZNG1A

Column: media-4.xlsx-Compiled_Compare_With_Lit-Protein_Name; media-4.xlsx-Compiled_Compare_With_Lit-Protein_Name_1
Genes (705): ABCB4, ABCB5, ABCB7, ABCE1, ABCG2, ADA, ADA2, ADSL, ADSS2, AGBL2, AGXT, AHSA1, AIFM1, AK1, AK2, ALDOB, ALYREF, AMT, ANXA2, AP1M1, APEH, APEX1, APP, AQP2, AQR, ARF1, ARFGAP1, ARFGAP2, ARV1, ATG3, ATG7, ATP23, ATRX, ATXN3, AURKA, AURKB, AURKC, BCKDHA, BCKDHB, BDP1, BET1, BNIP1, BOP1, BRIP1, BTF3, BUD13, BUD31, CAMLG, CARM1, CCDC124, CCL19, CCL4, CCT2, CCT3, CCT4, CCT5, CCT6A, CCT7, CCT8, CDC20, CDC27, CDC40, CDC50A, CDC5L, CDC6, CDIPT, CDSN, CELF1, CELF2, CEP120, CEP135, CEP72, CETN1, CETN2, CETN3, CFAP251, CFAP52, CFAP57, CHAF1A, CHAF1B, CHD1, CHMP2A, CIAO1, CIAPIN1, CLC, CLK1, CLK3, CLP1, CNOT1, CNOT2, CNOT4, CNOT9, COASY, COG2, COG3, COG4, COQ3, COQ4, COQ5, COX11, COX15, COX17, COX5B, COX6A1, COX6B1, COXFA4, CPO, CPSF3, CS, CSE1L, CTDSP1, CTPS1, CTU1, CTU2, CUL1, CWC15, CWC22, CYP19A1, CYP24A1, CYP26A1, DAB2, DBR1, DBT, DCP2, DDI1, DDX1, DDX17, DDX19B, DDX23, DDX39B, DDX41, DDX42, DDX51, DDX52, DDX60, DGAT1, DHODH, DHX15, DHX36, DHX38, DHX8, DHX9, DIS3, DKC1, DLC1, DMC1, DNA2, DNAAF10, DNAJC19, DNAJC5, DNLZ, DNM2, DNMT1, DPH2, DPH5, DPH6, DPH7, DPM1, DPYSL3, DUSP1, DUSP12, EBNA1BP2, EDF1, EEFSEC, EFTUD2, EGLN1, EGLN2, EIF3A, EIF3B, EIF3C, EIF3D, EIF3E, EIF3F, EIF3G, EIF3H, EIF3I, EIF3K, EIF3L, EIF3M, EIF4A3, EIF4G1, EIF5, EIF5A, ELP3, EMC1, EMC2, EMC3, EMC4, EMC6, EMC7, EMC8, EMG1, ERCC2, ERCC3, ERH, EXOSC1, EXOSC10, EXOSC3, EXOSC4, EXOSC6, EXOSC7, EXOSC9, EYA1, FBN1, FCF1, FEN1, FH, FLNA, FLVCR2, GAK, GAPDH, GAR1, GARS1, GBP2, GCG, GCH1, GCN1, GET3, GET4, GFM2, GK, GLO1, GLRX, GLS, GLTP, GLUD1, GMDS, GMPS, GNPNAT1, GOT1, GP2, GPAA1, GRN, GRWD1, GTF2H3, GTF2H4, GTPBP4, H2BC21, HACD1, HAS1, HAT1, HCCS, HDAC1, HDAC2, HINT1, HM13, HMGB1, HMGB2, HMGB3, HMGB4, HPRT1, HPSE2, HSP90B1, HSPA1A, HSPD1, HSPE1, IMP4, ISCA1, ISCU, ISY1, ISYNA1, KAT2A, KDELR1, KDM1A, KDM1B, KIF11, KIN, KMT5A, KRI1, KRIT1, KRR1, KRT1, LCMT2, LRR1, LSG1, LSM1, LSM2, LSM3, LSM4, LSM7, LYRM4, MAGEH1, MAK16, MAPK1, MBD5, MBOAT2, MCM2, MCM3, MCM4, MCM5, MCM6, MCM7, MCM8, MCMBP, MDH2, MDM2, MED10, MED11, MED14, MED17, MED18, MED20, MED4, MED6, MED7, METAP2, METTL3, MIF, MMGT1, MOCS3, MORC1, MORN1, MPC2, MPHOSPH10, MPV17, MRE11, MRPL23, MSH6, MZT1, NAB2, NAPRT, NCAPD3, NCAPG2, NCAPH, NCBP2, NCR1, NDC80, NEDD8, NEK1, NEK2, NEK3, NEK4, NEMF, NFS1, NFU1, NIP7, NMD3, NMNAT1, NMT1, NOL10, NOP10, NOP2, NOP56, NOP58, NPLOC4, NSF, NSUN2, NSUN3, NTF4, NUBP1, NUF2, NUP205, NUTF2, OAT, OLA1, OMD, ORC1, ORC2, ORC4, ORC5, OSBPL2, OSGEP, OXA1L, PABPC1, PABPC3, PABPN1, PAIP1, PANK1, PANK2, PARK7, PARN, PCK2, PDK1, PDX1, PDXK, PEBP1, PELO, PEPC, PES1, PEX19, PGM1, PGM2, PHB1, PHB2, PI4KB, PIGA, PIGK, PIGL, PIGM, PIGO, PIGQ, PIKFYVE, PLAA, PLRG1, PLVAP, PNKP, PNO1, PNP, POFUT2, POLR1C, POLR2A, POLR2B, POLR2C, POLR2E, POLR2F, POLR2G, POLR2H, POLR2I, POLR2J, POLR3B, POP1, POR, PPA1, PPCS, PPEF1, PPOX, PPP3R1, PPP4C, PREB, PRKG1, PRL, PRMT1, PRMT5, PROK2, PRPF19, PRPF3, PRPF31, PRPF4, PRPF6, PRPF8, PSD, PSMC2, PSMC4, PSMC5, PSMD14, PSMD3, PTBP1, PTGES3, PTH2, PTPA, PTS, PWP1, PWP2, RAB18, RAB2A, RAB6A, RACK1, RAD50, RAD51, RANBP1, RBM22, RBM25, RBM34, RBX1, RCL1, REEP5, RER1, RFC1, RFC2, RFC3, RFC4, RFC5, RIOK2, RNF5, ROM1, ROMO1, RPA1, RPA2, RPA3, RPF1, RPL21, RPL23, RPL27, RPL3, RPL31, RPL32, RPL34, RPL35, RPL36, RPL37, RPL38, RPL4, RPL6, RPN1, RPN2, RPS10, RPS11, RPS12, RPS15, RPS18, RPS19, RPS2, RPS21, RPS24, RPS26, RPS27, RPS3A, RPS4X, RPS9, RRM1, RRP9, RRS1, RSPH9, RTCB, RTN1, SACM1L, SAMM50, SAP18, SART1, SASS6, SCD, SCFD1, SCO1, SDHA, SDHB, SDHD, SEC13, SEC24A, SEC24B, SEC61A1, SEC61B, SEC63, SENP1, SENP2, SEPSECS, SETD7, SF1, SF3A1, SF3A2, SF3A3, SF3B1, SF3B2, SF3B3, SF3B4, SF3B5, SF3B6, SGMS1, SGMS2, SHOC2, SHPRH, SKA1, SKA2, SKA3, SKP1, SLC17A1, SLC25A26, SLC35A2, SLC5A7, SLU7, SMARCA1, SMC1A, SMC2, SMC3, SMC4, SMC5, SMC6, SMPD2, SNRNP200, SNRNP40, SNRPA, SNRPB2, SNRPC, SNRPD1, SNRPD2, SNRPD3, SNRPE, SNRPF, SNRPG, SNU13, SOD2, SOFU1, SPC24, SPC25, SRCAP, SRP14, SRP19, SRP54, SRP68, SRP72, SRP9, SRPK1, SRPK2, SRPRB, SRSF12, SRSF4, SSB, STAT2, STK3, STX16, STX6, SUB1, SUPT4H1, SUPT5H, SUPT6H, SYVN1, TAF7, TAMALIN, TARS1, TBL3, TCF25, TCP1, TEP1, TGFBR2, TGFBRAP1, THOC2, TIMM10, TIMM13, TIMM17A, TIMM23, TIMM44, TIMM50, TIMM8A, TIMM9, TKT, TMCO1, TMEM147, TMEM171, TMEM43, TOMM22, TOMM40, TOMM7, TOP2A, TOP3A, TP53RK, TPRKB, TPT1, TRA2B, TRAF3IP2, TRAPPC1, TRAPPC2, TRAPPC3, TRAPPC4, TRAPPC8, TRMT1, TRMT112, TRMT61A, TSN, TSR1, U2AF1, U2AF2, U2SURP, UBA2, UBE2I, UBE2N, UBE4B, UBP1, UCHL3, UFD1, UMPS, UNG, UPF1, UPF2, UPF3B, UQCR10, UQCRB, UQCRC1, UQCRC2, UQCRH, UQCRQ, URM1, UROD, USE1, USP13, USP14, USP39, UTP15, UTP4, UTP6, VIT, VMP1, VPS11, VPS16, VPS18, VPS26A, VPS29, VPS35, VPS45, VPS4A, VPS51, VPS52, VPS53, VWA1, WBP1, WBP11, WDR12, WDR26, WDR3, WDR36, WDR46, WDR70, WDR82, WIPI1, WNK3, WRN, WTAP, XAB2, YIF1A, YRDC, ZDHHC2, ZDHHC3, ZDHHC5, ZDHHC7, ZDHHC9, ZNF335, ZNG1A

Column: media-6.xlsx-F-TIN_40-Gene_Name_or_Symbol
Genes (10): CEP135, CEP72, EIF3I, MAPK1, MED21, MIF, NEK3, RFC5, TP53RK, UMPS

Column: media-6.xlsx-Z-TIN_40-Gene_Name_or_Symbol
Genes (117): ALG13, APP, ARFGAP2, ATXN3, BCKDHB, BDP1, BNIP1, BOP1, BRF1, CCT2, CCT3, CCT4, CHAF1B, CHD1, CNOT2, COQ2, COX14, CS, CTPS1, DBR1, DBT, DDX39B, DDX41, DHX15, DIABLO, DNLZ, DPH3, DPH7, EIF3A, EIF3F, EIF4G1, EIF5, ERH, FH, GAR1, GCG, GLUD1, GMPS, GTF2H4, HAS1, HCCS, HM13, HSP90B1, HSPA1A, HSPD1, KRI1, LSM1, MAK16, MPC2, NAB2, NEK1, NEMF, NFU1, NOP56, NPLOC4, NUF2, OLA1, OMD, ORC5, PCK2, PDCD11, PGM2, PHB2, PIGA, PIGH, PIGL, PLP1, POLR2E, PPP4C, PRPF18, PRPF3, PRPF31, PRPF38A, PSMC4, PSMC5, PSMD14, PTH2, RAB18, RBM34, RPA1, RPL17, RRS1, RTCB, RTN1, SART1, SEC13, SEC61A1, SF3A2, SF3B2, SGMS1, SLBP, SNRPC, SPC24, SPC25, SPPL3, SRP9, SRPRB, SRSF4, STK3, STX16, STX6, SUB1, TAF7, TIMM22, TIMM23, TIMM44, TMEM147, TRAPPC3, U2AF1, UQCRC1, URM1, USP14, WRAP73, WTAP, ZDHHC8, ZNF335, ZNHIT3

Column: media-6.xlsx-Both_TIN_40-Gene_Name_or_Symbol
Genes (182): ADA, ADSS2, AK1, AK2, ALDOB, ALYREF, ANAPC10, ANAPC11, APEH, APEX1, ARF1, ARFGAP1, ATG12, ATG3, AURKA, BCKDHA, BET1, BRI3, BTF3, CCL19, CCL4, CCT5, CDSN, CELF1, CENPA, CETN1, CETN2, CETN3, CHAF1A, CIAPIN1, CLK3, COASY, COQ3, COX17, COX5B, COX6A1, COXFA4, CWC15, CYP19A1, DDX17, DLC1, DMC1, DNAJC19, EDF1, EIF3G, EIF5A, FBN1, FEN1, GAPDH, GBP2, GK, GLRX, GLTP, GOT1, H2BC21, HDAC1, HINT1, HMGB1, HMGB2, HMGB4, HPRT1, HSPE1, ISCU, ISY1, KRIT1, LSM4, LYRM4, MCM2, MCM4, MCM5, MCM6, MCM7, MED22, MMGT1, MPC1, MYCBP, MZT1, NEDD8, NEK4, NIP7, NOP58, NUTF2, OAT, ORC1, ORC2, PABPC1, PABPN1, PARK7, PGM1, PLVAP, PNP, POLR2F, POLR2G, POLR2H, POMP, PPA1, PPP3R1, PRL, PSMC2, PTGES3, PTPA, RAB2A, RAB6A, RACK1, RANBP1, RBM22, RBX1, REEP5, RER1, RFC1, RFC2, RFC3, RFC4, RNF5, ROMO1, RPA3, RPL21, RPL23, RPL27, RPL29, RPL3, RPL31, RPL32, RPL34, RPL35, RPL36, RPL37, RPL38, RPL4, RPL6, RPS10, RPS11, RPS12, RPS15, RPS18, RPS19, RPS2, RPS21, RPS24, RPS26, RPS27, RPS3A, RPS4X, RPS9, RRM1, SDHD, SEC61B, SETD7, SF1, SF3B5, SF3B6, SKP1, SLC31A2, SLU7, SNRPD3, SNRPF, SNRPG, SNU13, SOD2, SRP19, SRSF12, TAF10, TCP1, TERF1, TIMM13, TKT, TMA7, TMEM43, TPT1, TRA2B, TRAF3IP2, TRMT112, UBE2I, UBE2N, UFD1, UQCRB, UQCRH, UQCRQ, VMP1, ZDHHC2, ZDHHC3, ZDHHC7

Column: media-6.xlsx-Pass_TIN_for_TR-Gene_Name_or_Symbol
Genes (309): ADA, ADSS2, AK1, AK2, ALDOB, ALG13, ALYREF, ANAPC10, ANAPC11, APEH, APEX1, APP, ARF1, ARFGAP1, ARFGAP2, ATG12, ATG3, ATXN3, AURKA, BCKDHA, BCKDHB, BDP1, BET1, BNIP1, BOP1, BRF1, BRI3, BTF3, CCL19, CCL4, CCT2, CCT3, CCT4, CCT5, CDSN, CELF1, CENPA, CEP135, CEP72, CETN1, CETN2, CETN3, CHAF1A, CHAF1B, CHD1, CIAPIN1, CLK3, CNOT2, COASY, COQ2, COQ3, COX14, COX17, COX5B, COX6A1, COXFA4, CS, CTPS1, CWC15, CYP19A1, DBR1, DBT, DDX17, DDX39B, DDX41, DHX15, DIABLO, DLC1, DMC1, DNAJC19, DNLZ, DPH3, DPH7, EDF1, EIF3A, EIF3F, EIF3G, EIF3I, EIF4G1, EIF5, EIF5A, ERH, FBN1, FEN1, FH, GAPDH, GAR1, GBP2, GCG, GK, GLRX, GLTP, GLUD1, GMPS, GOT1, GTF2H4, H2BC21, HAS1, HCCS, HDAC1, HINT1, HM13, HMGB1, HMGB2, HMGB4, HPRT1, HSP90B1, HSPA1A, HSPD1, HSPE1, ISCU, ISY1, KRI1, KRIT1, LSM1, LSM4, LYRM4, MAK16, MAPK1, MCM2, MCM4, MCM5, MCM6, MCM7, MED21, MED22, MIF, MMGT1, MPC1, MPC2, MYCBP, MZT1, NAB2, NEDD8, NEK1, NEK3, NEK4, NEMF, NFU1, NIP7, NOP56, NOP58, NPLOC4, NUF2, NUTF2, OAT, OLA1, OMD, ORC1, ORC2, ORC5, PABPC1, PABPN1, PARK7, PCK2, PDCD11, PGM1, PGM2, PHB2, PIGA, PIGH, PIGL, PLP1, PLVAP, PNP, POLR2E, POLR2F, POLR2G, POLR2H, POMP, PPA1, PPP3R1, PPP4C, PRL, PRPF18, PRPF3, PRPF31, PRPF38A, PSMC2, PSMC4, PSMC5, PSMD14, PTGES3, PTH2, PTPA, RAB18, RAB2A, RAB6A, RACK1, RANBP1, RBM22, RBM34, RBX1, REEP5, RER1, RFC1, RFC2, RFC3, RFC4, RFC5, RNF5, ROMO1, RPA1, RPA3, RPL17, RPL21, RPL23, RPL27, RPL29, RPL3, RPL31, RPL32, RPL34, RPL35, RPL36, RPL37, RPL38, RPL4, RPL6, RPS10, RPS11, RPS12, RPS15, RPS18, RPS19, RPS2, RPS21, RPS24, RPS26, RPS27, RPS3A, RPS4X, RPS9, RRM1, RRS1, RTCB, RTN1, SART1, SDHD, SEC13, SEC61A1, SEC61B, SETD7, SF1, SF3A2, SF3B2, SF3B5, SF3B6, SGMS1, SKP1, SLBP, SLC31A2, SLU7, SNRPC, SNRPD3, SNRPF, SNRPG, SNU13, SOD2, SPC24, SPC25, SPPL3, SRP19, SRP9, SRPRB, SRSF12, SRSF4, STK3, STX16, STX6, SUB1, TAF10, TAF7, TCP1, TERF1, TIMM13, TIMM22, TIMM23, TIMM44, TKT, TMA7, TMEM147, TMEM43, TP53RK, TPT1, TRA2B, TRAF3IP2, TRAPPC3, TRMT112, U2AF1, UBE2I, UBE2N, UFD1, UMPS, UQCRB, UQCRC1, UQCRH, UQCRQ, URM1, USP14, VMP1, WRAP73, WTAP, ZDHHC2, ZDHHC3, ZDHHC7, ZDHHC8, ZNF335, ZNHIT3

Column: media-6.xlsx-TR198_List-Gene_Name_or_Symbol
Genes (44): APEH, ARFGAP2, BNIP1, COASY, COX5B, COX6A1, COXFA4, CS, DBR1, DBT, DDX41, DMC1, DNLZ, FBN1, FH, GLRX, GLTP, HINT1, HMGB2, KRIT1, LSM4, MMGT1, MPC2, NEK4, NEMF, OMD, PCK2, PIGL, POLR2F, POLR2G, PRPF31, RPA1, SEC61A1, SEC61B, SETD7, SPC25, SRP9, TMEM147, TMEM43, UQCRB, UQCRH, UQCRQ, ZDHHC3, ZDHHC7

Column: media-6.xlsx-RNA_Values_for_Fig_3-Gene_Name_or_Symbol
Genes (341): ADA, ADSS2, AGXT, AK1, AK2, ALDOB, ALG13, ALYREF, ANAPC10, ANAPC11, APEH, APEX1, APP, ARF1, ARFGAP1, ARFGAP2, ATG12, ATG3, ATXN3, AURKA, BCKDHA, BCKDHB, BDP1, BET1, BNIP1, BOP1, BRF1, BRI3, BTF3, CCL19, CCL4, CCT2, CCT3, CCT4, CCT5, CDIPT, CDSN, CELF1, CENPA, CEP135, CEP72, CETN1, CETN2, CETN3, CHAF1A, CHAF1B, CHD1, CIAPIN1, CLK3, CMC1, CNOT2, COASY, COQ2, COQ3, COX14, COX17, COX5B, COX6A1, COX6B1, COXFA4, CRIPT, CS, CTPS1, CWC15, CYP19A1, DBR1, DBT, DDX17, DDX39B, DDX41, DHX15, DIABLO, DLC1, DMC1, DNAJC19, DNLZ, DNTTIP2, DPH3, DPH7, EDF1, EIF3A, EIF3F, EIF3G, EIF3I, EIF4G1, EIF5, EIF5A, EMC8, ERH, EXOSC1, FBN1, FCF1, FEN1, FH, GAK, GAPDH, GAR1, GBP2, GCG, GK, GLRX, GLTP, GLUD1, GMPS, GOT1, GTF2H4, H2BC21, HACD1, HAS1, HCCS, HDAC1, HINT1, HM13, HMGB1, HMGB2, HMGB4, HPRT1, HSP90B1, HSPA1A, HSPD1, HSPE1, IMP4, ISCU, ISY1, KRI1, KRIT1, LSM1, LSM2, LSM3, LSM4, LSM7, LYRM4, MAK16, MAPK1, MCM2, MCM4, MCM5, MCM6, MCM7, MED11, MED21, MED22, MIF, MMGT1, MND1, MPC1, MPC2, MYCBP, MZT1, NAB2, NEDD8, NEK1, NEK3, NEK4, NEMF, NFU1, NIP7, NOP10, NOP56, NOP58, NPLOC4, NSUN2, NUF2, NUTF2, OAT, OLA1, OMD, ORC1, ORC2, ORC5, PABPC1, PABPN1, PARK7, PCK2, PDCD11, PGM1, PGM2, PHB2, PIGA, PIGH, PIGL, PLP1, PLVAP, PNP, POLR2E, POLR2F, POLR2G, POLR2H, POLR2K, POMP, PPA1, PPP3R1, PPP4C, PRL, PRPF18, PRPF3, PRPF31, PRPF38A, PSD, PSMC2, PSMC4, PSMC5, PSMD14, PTGES3, PTH2, PTPA, RAB18, RAB2A, RAB6A, RACK1, RAD51, RANBP1, RBM22, RBM34, RBM8A, RBX1, REEP5, RER1, RFC1, RFC2, RFC3, RFC4, RFC5, RNF5, ROM1, ROMO1, RPA1, RPA3, RPL17, RPL21, RPL23, RPL27, RPL29, RPL3, RPL31, RPL32, RPL34, RPL35, RPL36, RPL37, RPL38, RPL4, RPL6, RPS10, RPS11, RPS12, RPS15, RPS18, RPS19, RPS2, RPS21, RPS24, RPS26, RPS27, RPS3A, RPS4X, RPS9, RRM1, RRS1, RTCB, RTN1, SART1, SDHD, SEC13, SEC61A1, SEC61B, SETD7, SF1, SF3A2, SF3B2, SF3B5, SF3B6, SGMS1, SKP1, SLBP, SLC31A2, SLU7, SNRNP27, SNRPC, SNRPD2, SNRPD3, SNRPF, SNRPG, SNU13, SOD2, SPC24, SPC25, SPPL3, SRP19, SRP9, SRPRB, SRSF12, SRSF4, STK3, STX16, STX6, SUB1, SUPT4H1, TAF10, TAF7, TCP1, TERF1, TIMM13, TIMM22, TIMM23, TIMM44, TKT, TMA7, TMCO1, TMEM147, TMEM43, TOMM7, TP53RK, TPT1, TRA2B, TRAF3IP2, TRAPPC3, TRMT112, U2AF1, UBE2I, UBE2N, UFD1, UMPS, UQCR10, UQCRB, UQCRC1, UQCRH, UQCRQ, URM1, USP14, VMP1, VWA1, WRAP73, WTAP, ZDHHC2, ZDHHC3, ZDHHC7, ZDHHC8, ZDHHC9, ZNF335, ZNHIT3
